Gene lists read by software from the paper's tables and supplementary files (Rummagene). Names were converted to human gene symbols, whatever the organism studied; row order is not kept.

Genes (1889): A2M AAMDC AARSD1 ABCA1 ABCA2 ABCC5 ABCG1 ABCG4 ABHD17C ABLIM3 ACADM ACBD7 ACD ACKR4 ACOT4 ACSL1 ACTN2 ACTR1B ACVRL1 ADA ADAM11 ADAM12 ADAM28 ADAMTS17 ADAMTS4 ADAMTSL3 ADAP1 ADAR ADCY10 ADCY3 ADD3 ADGRA2 ADGRB2 ADGRE2 ADGRG2 ADGRG5 ADRA2B ADRA2C ADRB1 AEBP1 AFAP1 AFAP1L1 AFAP1L2 AFMID AGAP2 AGPAT4 AHRR AIDA AJAP1 AK7 AKAP5 AKAP7 AKIP1 AKNA ALDH1A3 ALDH3A2 ALDOA ALDOC ALK ALKBH2 ALKBH6 ALOX15B ALX1 ALX3 AMN1 ANG ANGPT4 ANGPTL6 ANK1 ANKK1 ANKLE1 ANKRD1 ANKRD33 ANKRD36 ANKRD36B ANKRD37 ANKRD61 ANP32E ANPEP AP1S3 APAF1 APBA2 APBB1 APCDD1 APLF APOBEC3B APOBEC3C APOBEC3D APOBEC3F APOBEC3G APOBEC3H APOD APOE APOL1 APOL2 APOL3 APOL4 APOL6 ARFGEF3 ARHGAP11A ARHGAP19 ARHGAP28 ARHGAP29 ARHGAP30 ARHGAP31 ARHGAP40 ARHGEF10 ARHGEF19 ARHGEF4 ARHGEF40 ARID5A ARL13B ARNT2 ARRB2 ARRDC2 ARRDC3 ART5 ARVCF ASAP2 ASB2 ASIC1 ASPNAT ASRGL1 ASXL3 ATAD5 ATAT1 ATF2 ATF7IP2 ATOH8 ATP10A ATP11B ATP12A ATP8B2 ATP8B3 ATP8B4 ATXN1 AURKA AURKB AURKC AZIN2 B4GALNT3 B4GALNT4 BACE2 BACH2 BAG2 BAHCC1 BARD1 BARX2 BATF2 BBS12 BBS5 BCAS4 BCAT1 BCL6 BCOR BDH2 BDKRB1 BDKRB2 BDNF BID BIRC3 BIRC5 BIRC7 BLM BMP4 BMP8B BNC1 BNIP3 BNIP5 BNIPL BRCA1 BRIP1 BRSK1 BSCL2 BST2 BTN2A2 BTN3A1 BTN3A2 BTNL9 BUB1 BUB1B C10orf105 C10orf90 C11orf16 C11orf65 C12orf75 C15orf62 C16orf86 C16orf95 C17orf100 C18orf54 C1QL1 C20orf144 C20orf96 C2orf92 C3 C4orf46 C5orf34 C5orf63 C6orf163 C8orf88 CA11 CA13 CACNA1F CACNA1G CACNA1H CACNB1 CACNB3 CALCB CALN1 CAMK1 CAPG CAPN5 CARD11 CARD6 CARMIL2 CASP6 CASP7 CASP8AP2 CASZ1 CAVIN1 CBLC CBR1 CBX8 CCDC110 CCDC112 CCDC146 CCDC150 CCDC187 CCDC191 CCDC3 CCDC74A CCDC74B CCDC8 CCDC88A CCDC88B CCDC88C CCKBR CCNA2 CCNB1IP1 CCND1 CCNE1 CCNG2 CCNI2 CCNJL CCNO CCNYL1 CCR10 CD19 CD24 CD302 CD37 CD40 CD6 CD7 CD70 CD74 CDC20 CDC25A CDC25B CDC25C CDC42EP5 CDC45 CDC6 CDCA2 CDCA3 CDCA5 CDCA7 CDCA8 CDH4 CDHR3 CDIP1 CDK1 CDK18 CDK5R2 CDKN1B CDKN2A CDKN3 CDON CDT1 CEACAM20 CELF5 CELSR3 CEMIP CENPE CENPF CENPH CENPI CENPK CENPM CENPO CENPVL3 CENPW CEP128 CEP15 CEP170 CEP19 CEP55 CEP57L1 CEP70 CERK CFAP20DC CFAP300 CFAP36 CFAP44 CFAP45 CFAP97 CFAP99 CFL2 CGAS CGN CHAF1B CHAT CHD7 CHDH CHEK2 CHIC1 CHMP4A CHRNA3 CHRNA5 CHST10 CHST2 CHST7 CHTF18 CIBAR1 CIMAP1B CIP2A CIT CKAP2L CKB CKS1B CKS2 CLCA2 CLCN2 CLCNKB CLDN19 CLDN3 CLIC6 CLIP3 CLK1 CLK4 CLSPN CLSTN2 CMBL CMPK2 CNN2 CNN3 CNP CNTNAP2 CNTNAP4 COBL COL15A1 COL16A1 COL27A1 COL5A3 COL6A1 COL6A2 COL6A3 COL9A3 COLEC11 CORO1A CORO2B COX16 COXFA4L3 CPA2 CPAP CPLX1 CPZ CRACR2A CRYBA2 CRYZ CSAG1 CSAG2 CSF1 CSNK1G3 CSRP2 CTAG2 CTDSPL CTSE CTXN1 CX3CL1 CXCL12 CXCR2 CYB5A CYGB CYLD CYP24A1 CYP26A1 CYP27C1 CYP2J2 CYP3A5 CYS1 DAAM2 DACT3 DBF4B DBNDD1 DBNDD2 DCBLD2 DCDC2 DCK DCTPP1 DDAH1 DDAH2 DDB2 DDIAS DDO DDX11 DDX47 DDX60 DDX60L DEGS2 DEK DEMA1 DENND2C DEPDC1 DEPDC7 DERL3 DES DGKD DGKE DHDH DHRS2 DHRS3 DHX58 DIRAS1 DLC1 DLG3 DLGAP2 DLGAP5 DLL1 DLL4 DLX5 DLX6 DMKN DNAAF3 DNAH5 DNAH8 DNAJB5 DNALI1 DNER DNMBP DNMT1 DOCK3 DOK1 DOK4 DPF3 DPYSL2 DQX1 DRC10 DRC2 DRC4 DRC5 DRP2 DSCC1 DTL DTX3L DUSP22 DUSP23 DYNC2H1 DYNC2I1 DYRK1B DZANK1 DZIP1 E2F1 E2F2 E2F3 E2F7 E2F8 EBF2 EBLN2 ECE1 ECI2 ECT2 EEF2K EEPD1 EFCAB7 EFEMP2 EFHC1 EFNA3 EFNB3 EGFL8 EGLN3 EHD2 EHHADH EIF4A1 EIF4E3 EIF5A2 ELK3 EML6 ENO2 ENTPD2 ENTREP2 EPB41L2 EPHA2 EPHA8 EPHB3 EPHB6 EPM2A EPSTI1 ERCC6L ERO1B ERRFI1 ESCO2 ESD ESPL1 ESRRB ETS1 ETV7 EVPL EXO1 EZH2 EZHIP F2R F7 FABP3 FABP7 FAHD2B FAM111A FAM111B FAM131C FAM162A FAM167A FAM227A FAM229A FAM3B FAM50B FAM9C FANCB FANCC FANCI FAR1 FAS FAT2 FAXC FAXDC2 FBLN7 FBN3 FBP2 FBXL16 FBXL2 FBXO17 FBXO2 FBXO25 FBXO27 FBXO41 FBXO44 FBXO6 FCGRT FCHO1 FEM1B FGF11 FGF12 FGF2 FGFR1 FGFRL1 FGGY FHIP1B FHIT FHL1 FIGNL1 FIGNL2 FILIP1L FKBP1B FKBP5 FLI1 FLNB FLT1 FLT4 FMNL2 FMO5 FNDC4 FNIP2 FOSL2 FOXA1 FOXA3 FOXC1 FOXC2 FOXI3 FOXM1 FOXO1 FOXP1 FRAS1 FREM1 FRMPD1 FRYL FRZB FSCN1 FSD1 FSD1L FTCD FUT1 FUT4 FXR1 FYB2 FZD2 FZD5 GABBR1 GABRA3 GABRE GABRQ GALNT14 GALR2 GAPDH GARIN1B GAS1 GAS6 GATA4 GATA5 GATA6 GBP1 GBP3 GBP4 GBX2 GCA GCH1 GCNT1 GDAP1 GDF11 GFAP GINS1 GINS2 GINS4 GIPC2 GIPR GJB2 GJC1 GKAP1 GLI3 GLUD2 GMFB GMNN GMPR GNA13 GNB3 GNB4 GNB5 GNG4 GNG7 GOLGA6L9 GPAT2 GPATCH2L GPD1L GPER1 GPR132 GPR156 GPR27 GPR4 GPR63 GPSM1 GPSM3 GREB1 GREB1L GRID2IP GRK5 GRM4 GRPEL2 GSAP GSDMB GSTM2 GTSE1 GTSF1 GUCA1B GUCY2F GVQW3 GXYLT2 GYG2 H3C10 HAND1 HAPLN3 HASPIN HAUS6 HCAR1 HCN4 HDAC11 HDGFL3 HELLS HELZ2 HEPHL1 HERC5 HERC6 HES4 HES6 HES7 HEYL HHEX HIF3A HIP1 HIPK2 HIVEP3 HJURP HLA-B HLA-DQB1 HLA-DRB1 HLA-F HMCN2 HMGA1 HOXA1 HOXB3 HOXB4 HOXB6 HOXC6 HOXC9 HPN HPRT1 HROB HS3ST3A1 HS3ST3B1 HSD11B1 HSH2D HSPA12A HSPG2 HTRA4 HVCN1 HYKK ICAM1 ICAM4 ICAM5 ICOSLG ID2 ID3 IER3 IER5L IFFO1 IFI27 IFI27L2 IFI35 IFI44 IFI44L IFIH1 IFIT1 IFIT1B IFIT2 IFIT3 IFIT5 IFITM1 IFITM2 IFITM3 IFNL1 IFNL2 IFNL3 IFT172 IFT22 IFT38 IFT56 IFT70A IFTAP IGF2 IGF2BP1 IGFBP6 IGFL1 IGSF1 IGSF22 IKZF3 IL10RA IL17C IL17RB IL17REL IL1A IL20RA IL23A IL27RA IL32 IL6 INAVA INHBB INPP5J IP6K3 IQGAP3 IRF2 IRF4 IRF6 IRF8 IRF9 IRX2 IRX4 ISG15 ISG20 ISL2 ITGA2 ITGA2B ITGA9 ITGAE ITGB3BP ITLN2 ITPKA ITPKB ITPR3 ITPRIPL1 IZUMO1 JAG2 JAK3 JAM3 JPH3 KANSL2 KATNAL1 KBTBD11 KBTBD6 KBTBD8 KCND3 KCNF1 KCNH2 KCNJ11 KCNJ8 KCNK12 KCNK4 KCNN1 KCNN3 KCNQ4 KCNS1 KCNT1 KCNV1 KCTD15 KCTD19 KDM1A KDM5B KDM7A KHDRBS3 KIAA0753 KIAA1217 KIAA1958 KIF11 KIF12 KIF13B KIF14 KIF15 KIF18A KIF18B KIF20B KIF21B KIF23 KIF24 KIF26B KIF2C KIF4A KIF5A KIF5C KIF7 KIFBP KIFC1 KLC3 KLF11 KLF9 KLHDC7A KLHDC8B KLHL17 KLHL23 KLK7 KLK8 KLLN KNL1 KNTC1 KPNA5 KREMEN2 KRT15 KRT17 KRT24 KRT3 KRT80 KRTAP1-5 L3MBTL1 LACC1 LAMA1 LAMA4 LAMP3 LAP3 LARP6 LASP1 LCMT1 LCNL1 LDHA LEP LGALS1 LGALS3 LGALS3BP LGALSL LHFPL2 LHFPL6 LHX2 LIF LIMCH1 LIMD2 LIME1 LIN28A LIN7C LIN9 LINGO1 LITAF LLGL1 LMF1 LMNB1 LMNTD2 LMO2 LMX1B LPAR5 LPP LRFN4 LRP1 LRP2 LRRC15 LRRC3 LRRC32 LRRC56 LRRC8C LRRCC1 LRRN4 LSM5 LSP1 LTA LTB LTBP4 LTK LY6D LY6G5B LY6K LY6L LYPD6 LZTFL1 MAD2L1 MAGEA10 MAGEA11 MAGEA12 MAGEA2 MAGEA3 MAGEA4 MAGEA6 MAGEA9 MAGEA9B MAGI3 MAL2 MAMSTR MAOA MAP10 MAP1B MAP4K4 MAPK12 MAPKAPK3 MAPKBP1 MAPRE2 MARCKSL1 MAST1 MAST3 MASTL MAT1A MATR3 MB MBOAT2 MCAM MCF2L MCM10 MCOLN2 MCOLN3 MCTP2 MDC1 MDFI MDFIC MED12L MEIS1 MELK MEOX1 MERTK MEST METTL17 MEX3A MFHAS1 MFNG MGAT3 MGMT MICB MIS18A MKRN2OS MLF1 MLKL MMEL1 MMP11 MMP17 MMP2 MMRN2 MMS22L MN1 MND1 MNS1 MNX1 MORN4 MPZL2 MPZL3 MR1 MRGPRX1 MRLN MRPL16 MRPL38 MSI1 MSLN MSN MST1R MSX1 MT-ND4 MT1G MT1H MTMR9 MUC16 MUC2 MUC3A MUC4 MUC6 MX2 MXI1 MXRA5 MYBL2 MYBPC2 MYEF2 MYEOV MYH11 MYH14 MYL4 MYO10 MYO1B MYO5C MYOZ1 MYSM1 MYZAP NAB1 NABP1 NAPSA NBL1 NCAPG NCAPG2 NCAPH NCF2 NCS1 NDE1 NDN NDRG1 NDRG4 NECAB1 NEDD1 NEFH NEIL2 NEK2 NEK6 NEMP1 NEO1 NES NEU3 NEURL3 NFATC4 NFE2L3 NFIX NFKBID NFKBIE NGEF NGF NGFR NHERF2 NIBAN1 NIPA1 NKD1 NKD2 NKX6-1 NLGN2 NLRC5 NLRP1 NLRP6 NME4 NMNAT2 NMRK2 NNAT NNT NOCT NOD1 NOD2 NOL4L NOS2 NOSTRIN NOTCH3 NPAS2 NPHP1 NPHP4 NPM2 NPNT NPR1 NPR2 NPTX1 NR1D1 NR1H3 NR4A2 NR6A1 NRARP NRGN NRIP3 NRP1 NRP2 NRTN NSD2 NSMCE3 NSMF NSUN7 NT5DC2 NTHL1 NUAK1 NUDT11 NUDT12 NUDT6 NUDT7 NUF2 NUP62CL NUSAP1 NXPH3 NYAP1 NYNRIN OAS1 OAS2 OAS3 OASL OBI1 OBSCN OGFR OIP5 OLAH OPTN OR1F1 ORAI2 ORC1 ORC6 OSBPL10 OSBPL1A OSBPL3 OSBPL5 OTOG OTULINL OTX1 P4HA1 PABPC1L PACSIN1 PADI1 PADI2 PAFAH1B3 PAIP2B PAK6 PALLD PAN2 PAOX PAPLN PAQR4 PAQR6 PAQR8 PARD3B PARP10 PARP11 PARP12 PARP14 PARP8 PARP9 PARVB PASD1 PATL2 PATZ1 PAX4 PAX9 PBK PBX3 PCBP4 PCGF5 PCOLCE PCSK5 PDE2A PDE3B PDE4A PDE5A PDE8A PDGFRA PDK3 PDLIM1 PDLIM3 PECR PEG3 PER3 PERM1 PFKFB3 PFKP PGGHG PGLYRP4 PGM1 PGM2L1 PGPEP1L PHACTR1 PHF11 PHLDA1 PHLDB3 PHTF1 PHYH PIAS2 PICALM PIF1 PIGM PIK3CB PIK3R5 PILRB PIMREG PIP4K2A PIP4P2 PITPNC1 PITPNM3 PITX2 PKDCC PKMYT1 PKN3 PLA2R1 PLAAT2 PLAAT4 PLAU PLAUR PLCB2 PLCD1 PLCH1 PLCH2 PLCXD3 PLEKHA2 PLEKHB1 PLEKHG4 PLEKHG5 PLEKHH2 PLEKHH3 PLIN4 PLIN5 PLK1 PLK4 PLPP2 PLS1 PLSCR1 PLXDC1 PMCH PML PNMA2 PNMA5 PNMA6E PNMA8B PNPT1 PODXL POLD1 POLE2 POLG2 POLK POLQ POLR3G POMGNT2 POPDC1 POTEE POU4F1 PPARGC1B PPFIA4 PPL PPM1J PPM1K PPM1L PPM1M PPP1R14A PPP1R14C PPP1R18 PPP2R5A PRAME PRCD PREX1 PRICKLE3 PRKAA2 PRKACB PRKCI PRKX PROM1 PRR11 PRR36 PRRT4 PRRX2 PRTG PRTN3 PRXL2B PRXL2C PSIP1 PSMA2 PSMB9 PSME1 PSME2 PSRC1 PSTPIP1 PTCH1 PTGER3 PTGR3 PTK7 PTMS PTPDC1 PTPN13 PTPRS PWP2 PXN PYGO1 PZP QSER1 QTRT2 R3HDM1 RAB13 RAB19 RAB26 RAB29 RAB38 RAB3A RAB40B RABL3 RACGAP1 RAD51AP1 RAD51C RAG1 RALBP1 RALGPS2 RASA3 RASD1 RASD2 RASGEF1A RASGEF1C RASGRP2 RASGRP3 RASL11A RASSF4 RASSF8 RBFOX3 RBM11 RBM20 RBM43 RBP7 RBPMS2 RCBTB1 REC8 RECK REEP2 RFC3 RFLNA RFLNB RFX5 RFXAP RGL1 RGS12 RGS16 RGS19 RGS9 RHEBL1 RHOBTB2 RIC3 RIGI RIMKLA RIMS3 RIPPLY3 RMND1 RNASE1 RND1 RND2 RNF112 RNF122 RNF125 RNF130 RNF138 RNF213 RNF43 ROBO1 ROR2 RPA1 RPF1 RPGRIP1L RPH3AL RPL39L RPS6KA1 RPS6KL1 RRAS RRM2 RRM2B RSKR RSPO4 RSRP1 RTKN2 RTN4RL2 RTP4 RUBCNL RUFY3 RUMY2 RUMY3 RUMY4 RUNDC3B RYR1 S100A13 S100A16 S100A3 S100A4 S100Z S1PR1 SACK1A SACK1D SACS SALL2 SALL4 SAMD9 SAMD9L SAMHD1 SANBR SAPCD2 SARNP SASS6 SAT2 SATB1 SATB2 SAXO6 SBK1 SBSN SCARF2 SCCPDH SCN5A SCNN1G SCRN1 SCUBE1 SCUBE3 SDHAF3 SDK1 SDK2 SDR42E1 SEC14L2 SEC14L4 SECTM1 SELENBP1 SEMA3F SEMA3G SEMA4D SEMA6D SERPINB6 SERPINB9 SETBP1 SETD4 SEZ6L2 SFMBT2 SFN SGK3 SGO1 SGO2 SGTB SH2B3 SH2D2A SH3BGRL3 SH3GL3 SH3RF2 SHANK1 SHANK3 SHC2 SHCBP1 SHFL SIAH1 SIM2 SINHCAF SIPA1 SIRPB2 SIX1 SIX4 SKA1 SKA3 SKIDA1 SLC10A4 SLC12A5 SLC13A4 SLC15A3 SLC16A6 SLC16A8 SLC17A7 SLC1A1 SLC22A17 SLC25A18 SLC25A19 SLC25A24 SLC25A29 SLC25A4 SLC26A1 SLC27A2 SLC28A3 SLC29A4 SLC2A10 SLC2A6 SLC34A2 SLC36A4 SLC38A4 SLC41A1 SLC45A1 SLC4A7 SLC5A5 SLC60A1 SLC6A12 SLC6A16 SLC6A3 SLCO4A1 SLFN12 SLFN5 SLIT1 SMAD6 SMAD9 SMARCA1 SMARCA2 SMIM10L2B SMOC1 SMOC2 SMTN SMTNL1 SNAI3 SNCB SNPH SNX25 SNX7 SORBS2 SORD SOWAHA SOX12 SOX14 SOX15 SOX4 SOX8 SP100 SP110 SP140L SP8 SPA17 SPACA6 SPAG5 SPAG6 SPATA31H1 SPATC1L SPC25 SPEG SPINDOC SPON2 SPRED1 SPRY1 SPTB SQOR SRD5A1 SRGAP1 SRGAP2B SRGAP2C SRGAP3 SRPK3 SRSF12 SSBP2 SSBP3 SSUH2 SSX2IP ST3GAL5 ST6GAL1 STAG3 STAP2 STARD3NL STARD8 STAT1 STAT2 STAT5A STEAP3 STIL STK33 STK36 STMN1 STOX2 STX2 SULT1A1 SULT2B1 SUSD3 SVIL SYBU SYK SYN3 SYNE3 SYNE4 SYNGAP1 SYNJ2BP SYT5 SYTL1 SYTL4 TACC1 TACC3 TAF1A TAGAP TAMALIN TBC1D16 TBCE TBCEL TBX1 TCF19 TCF3 TCF7 TDRD5 TDRD7 TEAD2 TEAD4 TEC TEK TENT5C TEP1 TET1 TEX14 TFF1 TFF2 TGFA TGIF2 TH THRA THSD1 THYN1 TICRR TIPIN TK1 TKTL1 TLDC2 TLE2 TLE6 TLN2 TLR3 TM6SF1 TMC6 TMCC2 TMCC3 TMED8 TMEFF1 TMEM139 TMEM151B TMEM178A TMEM178B TMEM218 TMEM243 TMEM255B TMEM59L TMEM88 TMEM92 TMEM98 TMOD2 TMSB10 TMSB15B TMSB4X TMTC4 TNC TNFAIP2 TNFRSF14 TNFRSF25 TNFRSF8 TNFRSF9 TNFSF10 TNFSF9 TNIK TNK1 TNNI3 TNNT1 TNNT3 TONSL TOP2A TP53I11 TPPP TPX2 TRAIP TRANK1 TRERF1 TRIM14 TRIM21 TRIM22 TRIM38 TRIM47 TRIM5 TRIM60 TRIM65 TRIM69 TRIM7 TRIM71 TRIM9 TRIP10 TRIP13 TRNP1 TRO TROAP TRPC1 TRPM2 TSEN2 TSHZ1 TSPAN2 TSPAN33 TSPEAR TSPO TSSK2 TSSK3 TSSK4 TSSK6 TTBK2 TTC23L TTC39B TTF2 TTK TUBB TUBB2B TUBB4A TUBE1 TUBG2 TWNK TYMP TYMS U2AF1 UAP1L1 UBA7 UBASH3B UBE2C UBE2L6 UBE2QL1 UBE2T UBXN7 UCN2 UNC45B UNC5A UNC93A USH1C USHBP1 USP13 USP18 USP28 USP31 USP49 USP51 UTS2 VAMP1 VANGL1 VANGL2 VAV1 VEGFA VGF VIPR2 VOPP1 VSIG1 VSIG10L VSTM5 VWF WASF3 WDHD1 WDR19 WDR27 WDR35 WDR41 WDR48 WDR54 WDR76 WFDC2 WHRN WNT10A WNT11 WSCD1 WTIP XAF1 XAGE3 XIRP1 YBX2 YEATS2 YJEFN3 YPEL2 YWHAH ZBED3 ZBTB18 ZBTB26 ZBTB8A ZC3HAV1 ZC4H2 ZCCHC18 ZCCHC24 ZDHHC11 ZDHHC2 ZDHHC23 ZFAND4 ZFP28 ZFP3 ZFP30 ZFP42 ZFP62 ZFP69B ZFP82 ZFR2 ZFTA ZFYVE28 ZGRF1 ZKSCAN4 ZKSCAN7 ZKSCAN8 ZMYM1 ZNF107 ZNF112 ZNF124 ZNF133 ZNF175 ZNF180 ZNF189 ZNF19 ZNF205 ZNF219 ZNF221 ZNF222 ZNF225 ZNF229 ZNF23 ZNF232 ZNF239 ZNF250 ZNF264 ZNF266 ZNF267 ZNF273 ZNF275 ZNF280B ZNF296 ZNF3 ZNF30 ZNF300 ZNF302 ZNF319 ZNF32 ZNF324B ZNF331 ZNF334 ZNF343 ZNF35 ZNF354B ZNF354C ZNF366 ZNF382 ZNF423 ZNF433 ZNF44 ZNF441 ZNF469 ZNF470 ZNF473 ZNF48 ZNF484 ZNF485 ZNF486 ZNF490 ZNF492 ZNF496 ZNF501 ZNF503 ZNF512 ZNF514 ZNF516 ZNF519 ZNF550 ZNF555 ZNF556 ZNF558 ZNF560 ZNF562 ZNF578 ZNF579 ZNF583 ZNF586 ZNF594 ZNF599 ZNF611 ZNF620 ZNF629 ZNF665 ZNF669 ZNF670 ZNF671 ZNF675 ZNF678 ZNF684 ZNF689 ZNF695 ZNF696 ZNF699 ZNF707 ZNF714 ZNF717 ZNF724 ZNF730 ZNF764 ZNF771 ZNF776 ZNF780A ZNF780B ZNF792 ZNF808 ZNF835 ZNF836 ZNF846 ZNF879 ZNF90 ZSCAN23 ZSCAN30 ZWINT
Column: pnas.2310502121.sd01.xlsx-COMMON_DEGs-Common_DEGS_in_GATA2-and_GATA3-KD_Human_TSC

Genes (1503): AAR2 ABCA12 ABCC2 ABHD1 ABHD12 ABHD12B ABHD13 ABHD16B ABHD3 ABI2 ABI3 ACAD9 ACAN ACE2 ACER2 ACO1 ACP4 ACSBG2 ACSS1 ACSS2 ACSS3 ACTC1 ACTR3B ADAM19 ADAMTS20 ADAMTS3 ADAMTS6 ADAMTSL1 ADCK1 ADGRF4 ADGRF5 ADGRG6 ADGRL2 ADGRL3 ADGRV1 ADHFE1 ADM ADPRH AGA AGPAT2 AGXT2 AHR AIFM3 AIG1 AK4 AK5 AKNAD1 AKTIP ALCAM ALDH1A1 ALDH3B1 ALDH3B2 ALG12 ALKBH3 ALOX5 ALOX5AP ALPG ALPK1 ALPL ALPP AMFR AMMECR1 AMOT AMZ1 ANAPC16 ANGPT2 ANK2 ANK3 ANKDD1B ANKMY1 ANKRD23 ANKRD65 ANO1 ANO10 ANO2 ANO3 ANTXR2 ANXA1 ANXA4 AOC1 AP2A1 AP4S1 AP5B1 AP5S1 APMAP APOA2 APOB APOC3 AQP3 ARAF ARAP3 AREG ARHGAP22 ARHGAP24 ARHGAP26 ARHGAP4 ARHGAP42 ARHGDIB ARHGEF10L ARHGEF12 ARHGEF28 ARHGEF37 ARL4A ARL5A ARL6IP5 ARMC10 ARMC5 ARMCX4 ARMCX6 ARSD ARSG ART4 ARTN ASGR2 ASS1 ATP10D ATP13A2 ATP1A4 ATP1B1 ATP2A3 ATP2B1 ATP2C2 ATP6AP1 ATP6AP2 ATP6V0A4 ATP6V1B1 ATP8A1 ATP8A2 ATRAID ATXN2 AUP1 B3GALT4 B3GNT3 B4GALT1 B4GALT5 B9D2 BABAM2 BANK1 BASP1 BATF3 BCAP29 BCAP31 BCL2 BFSP1 BLNK BLOC1S1 BLOC1S4 BMP6 BSN BTG1 BTK BUD23 BZW2 C10orf95 C11orf68 C11orf71 C12orf56 C16orf54 C1GALT1C1 C1QA C1orf115 C1orf216 C22orf15 C2orf72 C3orf49 C4BPB C6orf89 C9 CA12 CA2 CABLES1 CACNA2D3 CADM2 CALHM4 CALR CALU CAMK2D CAMK2G CAP2 CAPN6 CAPN8 CARD16 CASP4 CASP5 CASQ1 CATSPERB CATSPERG CAVIN3 CBLB CBLN2 CBR3 CCDC149 CCDC183 CCDC33 CCDC54 CCDC69 CCDC71L CCDC80 CCN1 CCN2 CCNJ CCNQ CCSER1 CD109 CD164 CD44 CD46 CD53 CD55 CD59 CD63 CD69 CD83 CD99L2 CDC42EP1 CDC50A CDC50B CDH5 CDK14 CDK7 CDKN2B CDNF CDR2L CDX1 CDX2 CEBPA CENPB CEP68 CEP85 CERS4 CETN3 CFAP251 CFAP52 CFTR CGA CGB1 CGB3 CGB7 CGREF1 CHCHD10 CHI3L2 CHID1 CHODL CHPF CHRM3 CHRM5 CHST15 CHST4 CIRBP CKMT1A CLCN3 CLCN7 CLDN1 CLDN16 CLDN2 CLDN4 CLDN9 CLEC12A CLEC1A CLEC7A CLIC5 CLIP1 CLMB CLN8 CLTB CLTRN CLU CMKLR2 CMTM1 CNNM3 CNPY4 COBLL1 COL17A1 COL1A2 COL3A1 COL4A5 COL5A1 COL5A2 COLQ COMT COMTD1 COQ4 CORO6 COX8C CPD CPE CPLX2 CPM CPS1 CPT2 CRAT CRB2 CRCT1 CREB3L1 CREB3L3 CREB5 CREG1 CRELD2 CREM CRH CRISP3 CRISPLD1 CRTC1 CRYAB CRYBG2 CSF3R CSMD1 CSRNP1 CST1 CST2 CST3 CST4 CST6 CST7 CSTA CTBP1 CTBS CTPS2 CTRL CTSA CTSD CTSL CTSO CTXND1 CXCL11 CXCR5 CYB561 CYB561A3 CYB561D2 CYB5D2 CYBA CYP11A1 CYP19A1 CYP1A1 CYP20A1 CYP2C18 CYP2C9 CYP2U1 CYP39A1 CYSLTR2 CYTH3 D2HGDH DAB2 DACT1 DAZAP2 DAZL DCAKD DCST2 DDRGK1 DDX28 DDX3Y DEAF1 DEPP1 DEPTOR DGAT2 DGKI DGKZ DHRS13 DHRS9 DIO1 DIO2 DIPK1A DKK2 DLGAP1 DMD DMXL2 DNAH7 DNAJA4 DNAJB11 DNAJB12 DNAJB13 DNAJC1 DNAJC30 DNMT3L DOLK DPEP2 DPEP2NB DPM3 DPP10 DPP4 DPPA2 DPY19L2 DRC11 DSC1 DSC3 DSEL DSG1 DSG3 DUOX1 DUOXA1 DUOXA2 DUS2 DUSP10 DUSP28 DUSP6 DUSP9 ECH1 ECM1 EDEM2 EDN1 EFEMP1 EFHB EFNA5 EGFL7 EGFR EGR1 EGR4 EHD1 EID3 EIF1AY ELAC1 ELK1 ELL3 ELMO1 EMB EMC4 ENDOU ENG ENPP1 ENPP4 ENTPD1 ENTPD8 ENTREP3 EPHA4 EPS8L1 ERG28 ERGIC3 ERLIN1 ERMAP ERP29 ERP44 ERV3-1 ERVFRD-1 ERVW-1 ESAM ETNK1 EVA1A EXD3 EXOC3L1 EXOC6B EXPH5 EXT2 EYA1 EZR F5 FAAH FAAP20 FADS3 FADS6 FAM107B FAM135A FAM13A FAM149A FAM163A FAM171B FAM174A FAM222A FAM234A FAM3A FAM3C FAM43B FAP FAR2 FASLG FBLN1 FBLN2 FBLN5 FBN1 FBN2 FBP1 FBRS FBXW4 FEM1A FER1L5 FEZ1 FGF14 FGFBP2 FGFBP3 FHDC1 FIGN FITM2 FKBP10 FKBP2 FLVCR2 FMN1 FNBP1 FNDC10 FNTB FOLR1 FOSB FOXB1 FOXD1 FRMPD3 FRRS1 FRY FSIP1 FSIP2 FUCA2 FURIN FUZ FXYD3 FXYD5 FZD7 G6PC3 GABBR2 GABPB2 GABRR1 GAL3ST1 GALNT18 GASK1B GATA2 GATD3 GBA1 GBE1 GBGT1 GDA GDF6 GDF9 GDPD5 GINM1 GJA1 GJB5 GJD3 GLA GLB1L2 GLCCI1 GLDN GLIS1 GLMP GLRB GLRX GLTP GLTPD2 GLYCTK GM2A GNG11 GNGT1 GNS GOLIM4 GPAA1 GPAT3 GPC3 GPC5 GPD2 GPLD1 GPNMB GPR143 GPR157 GPR3 GPR32 GPR37 GPR68 GPRASP3 GPRC5A GPRC5D GPT GRAMD1C GRAMD2B GRAMD4 GRAP2 GRB14 GRHL2 GRIP1 GRN GSPT2 GSTA3 GSTA4 GSTK1 GTF2IRD2 GTF2IRD2B GTPBP6 GULP1 GXYLT1 H2AC11 H2AC18 H2AC25 H2AC8 H2AJ H2BC17 H2BC21 H2BC26 H3C4 H6PD HACD1 HACD4 HADH HCAR2 HDAC9 HDDC3 HEATR5A HECW2 HERC3 HEXA HEXB HFE HGSNAT HHAT HK2 HKDC1 HM13 HMG20B HMGCS2 HMGN3 HNRNPH2 HOMER3 HOMEZ HOPX HPCA HPCAL1 HPGD HPSE HRCT1 HRH1 HSD11B2 HSD17B1 HSD17B4 HSD3B1 HSD3B2 HSPA12B HSPA5 HSPA6 HSPB1 HSPB8 HTRA1 HYAL2 HYAL4 IBA57 ID4 IDS IFI16 IFNGR1 IFT27 IGFL3 IGFLR1 IGSF5 IKZF2 IL1RAP IL20RB IL27 IL2RG IL36RN IMMP2L IMPA2 INHA INPP4B INSIG1 INSL4 INTS2 IRAG1 IRAK4 ISM2 ITFG1 ITGA1 ITGB3 ITGB8 ITGBL1 ITM2B ITPKC ITPRIPL2 IVD IVL JAGN1 JAM2 JAZF1 JUND KANSL3 KAT2B KATNBL1 KCNE5 KCNG1 KCNH3 KCNJ15 KCNJ2 KCNN4 KCNS3 KCTD14 KCTD17 KDF1 KDM5D KDSR KHK KIAA1210 KIAA1549 KIAA1549L KICS2 KIF21A KIRREL1 KL KLF2 KLF4 KLHL22 KLHL27 KLHL4 KLHL5 KLRG1 KMO KPTN KRCC1 KRT18 KRT78 KRT8 KRT81 KRTAP5-2 KYNU L3MBTL3 LAD1 LAIR1 LAIR2 LAMA2 LAMA3 LAMB4 LAMP2 LAMTOR1 LAPTM4A LARGE2 LAYN LBP LDLR LEMD1 LGALS14 LGI2 LGMN LGR4 LILRB3 LIMK1 LMAN2 LMAN2L LMBRD1 LMO7 LNPEP LNX1 LONRF2 LPIN1 LRATD1 LRG1 LRIG3 LRP5 LRP8 LRPAP1 LRRC37A3 LRRC69 LRTM3 LTBP2 LTBR LURAP1 LURAP1L LVRN LXN LY6G6C LYPD3 M1AP MAB21L3 MAB21L4 MADCAM1 MAGEB2 MAGED1 MAGT1 MAN1A1 MAN1C1 MANBA MANF MAP3K13 MAP6 MAP7D3 MAPK10 MARCKS MBNL1 MCFD2 MCOLN1 MCRIP2 ME1 MECOM MEGF6 MEGF9 MELTF MEPE MESD MET METTL27 MFAP2 MFAP5 MFSD1 MFSD12 MFSD2A MFSD2B MFSD6 MGAT4C MGAT5 MGST1 MICALL2 MICU3 MIEF2 MISO1 MISP3 MKNK2 MLLT6 MLXIPL MMAB MMP12 MMP19 MORC4 MOXD1 MPDU1 MPO MRAP2 MRNIP MROH8 MS4A15 MSL3 MSMO1 MSRB2 MSRB3 MT1X MT4 MTHFD1L MTLN MTM1 MTMR4 MTNR1B MTRES1 MTSS1 MTUS1 MUC15 MUCL1 MUL1 MVK MYADM MYCN MYDGF MYH15 MYLIP MYLK MYO16 MYO1H MYOCD MYORG NAA11 NAA80 NAALAD2 NAALADL2 NACC2 NAGLU NALCN NAP1L5 NAPEPLD NAV3 NAXE NBEA NBPF10 NCAM2 NCCRP1 NCEH1 NCOA5 NCSTN NDUFAF2 NDUFB11 NEB NECTIN3 NEK1 NEK7 NENF NEU1 NEURL1 NEURL1B NFKBIZ NHLRC1 NKAIN1 NKIRAS1 NKPD1 NLGN1 NLGN4X NLRP10 NME7 NMRK1 NOSIP NPFFR2 NPIPB2 NPIPB8 NPPB NT5E NTN1 NTN4 NTNG1 NUCB2 NUDT16L1 NUDT18 NUDT19 NUDT8 NUDT9 NUS1 OAF OBSL1 ODAM ODAPH OGDH OLFML3 OMG OPN3 OR2F1 OR2W3 OR56A3 OR6B1 OR8G5 ORAI1 ORMDL1 ORMDL2 OSBP2 OSMR OSR2 OSTM1 OTOGL P2RY2 P2RY6 P3H2 P4HTM PAAF1 PAFAH2 PAGE4 PAK3 PANK1 PAPPA PAPSS2 PAQR7 PARM1 PARP16 PCDH1 PCDH11X PCDH12 PCDH7 PCDHGA11 PCDHGB4 PCDHGC3 PCF11 PCLO PCP2 PCP4 PCP4L1 PCSK1N PCSK6 PCTP PDE6H PDGFC PDGFRB PDGFRL PDIA3 PDK2 PDZD2 PEAR1 PECAM1 PEDS1 PEG10 PEPD PERP PET117 PEX11G PEX39 PEX6 PGAM2 PGAP3 PGAP6 PGBD4 PGC PGCKA1 PHETA2 PHEX PHF2 PHKG1 PHOSPHO1 PHOX2A PHYHIPL PIGO PIGP PIGU PIGV PIK3C2G PIR PITPNM2 PIWIL3 PKD2 PLA2G15 PLA2G2A PLA2G2F PLA2G4A PLA2G4C PLA2G4F PLAC1 PLCB1 PLK2 PLPP6 PLSCR4 PLTP PMS2 PNCK PNPLA3 POF1B POGLUT1 POGLUT3 PON2 PORCN POSTN PPIB PPIC PPIL6 PPM1A PPP1R1C PPP1R3G PPP3CA PRDX4 PRDX6 PRELP PRKAG2 PRKCA PRKCE PRKCZ PRLR PRMT2IP PRMT6 PROB1 PROCR PRR14L PRR9 PRRG1 PRRG2 PRSS23 PRSS27 PRSS41 PRSS8 PSCA PSD4 PSEN2 PSG2 PSG3 PSG4 PSG5 PSKH1 PSMD5 PSMG4 PTCHD4 PTGFRN PTGR1 PTMA PTPN21 PTPN22 PTPRD PTPRR PTPRZ1 PURB PWWP3B PYCARD PYGM R3HDM2 RAB11FIP5 RAB15 RABEP2 RAI14 RALGAPA2 RAMP1 RANGRF RAP1GAP RAPH1 RASAL2 RASSF5 RBBP6 RBKS RBM24 RBMS1 RCN1 RDH11 REEP5 RELL1 RELL2 REPS2 RETREG1 RETSAT RGCC RGL2 RHBDD3 RHOBTB1 RHOBTB3 RHOD RHOV RIMS2 RIPK2 RMDN3 RND3 RNF103-CHMP3 RNF11 RNF128 RNF139 RNF157 RNF170 RNF212B RNF223 RNF44 RORC RPN2 RPS4Y1 RS1 RTN4 RUNX2 RUSF1 RXYLT1 S100A7 S100P SAA2 SACK1F SAMD10 SAMD14 SAMTOR SATL1 SCAMP4 SCAND1 SCAP SCARA5 SCARB2 SCD5 SCEL SCIN SCN3B SDC1 SDC3 SDCBP SDF2 SDHAF4 SECISBP2L SEMA3B SEMA3C SEMA5A SERP2 SERPINB2 SERPINB5 SERPINB7 SERPINB8 SERPINE1 SERPINE2 SERPINH1 SERPINI1 SESN3 SESTD1 SFXN4 SGCE SGK2 SGMS2 SGPP2 SGSH SGSM1 SH3GLB2 SH3KBP1 SH3TC2 SH3YL1 SHISA2 SIGIRR SIGMAR1 SIL1 SLC11A2 SLC12A3 SLC12A8 SLC14A1 SLC15A2 SLC16A11 SLC16A12 SLC16A5 SLC16A7 SLC17A4 SLC18B1 SLC1A2 SLC22A11 SLC22A23 SLC22A4 SLC22A5 SLC23A1 SLC23A2 SLC24A2 SLC25A35 SLC25A45 SLC26A2 SLC26A4 SLC27A4 SLC28A2 SLC29A3 SLC2A11 SLC2A13 SLC2A5 SLC2A8 SLC30A2 SLC33A2 SLC35F6 SLC35H1 SLC38A10 SLC38A11 SLC38A7 SLC39A1 SLC39A4 SLC39A8 SLC41A2 SLC44A1 SLC44A5 SLC48A1 SLC49A4 SLC4A4 SLC52A1 SLC52A3 SLC5A11 SLC5A2 SLC5A6 SLC61A1 SLC66A1 SLC6A15 SLC6A19 SLC6A20 SLC6A8 SLC6A9 SLC7A1 SLC7A11 SLC7A5 SLC8A1 SLC8A3 SLC8B1 SLC9A1 SLC9A2 SLCO4C1 SLITRK1 SLPI SMAD7 SMIM14 SMIM29 SMIM30 SMIM43 SMPD1 SMPD2 SMPDL3B SNAI1 SNAI2 SNAP91 SNTB1 SNX21 SNX22 SNX29 SNX5 SOCS2 SOD3 SORBS1 SORCS2 SOS2 SOWAHD SOX9 SPARC SPART SPATA22 SPATA24 SPATA7 SPCS1 SPCS3 SPDYC SPDYE2 SPEF2 SPESP1 SPINT2 SPIRE1 SPN SPPL2A SPRY2 SPSB4 SPTA1 SPTLC3 SQSTM1 SRCIN1 SRI SRPX SRXN1 SSR4 ST3GAL1 ST3GAL4 ST3GAL6 ST7 ST7L ST8SIA4 STARD10 STAT4 STBD1 STEAP4 STN1 STOM STON1 STPG3 STRA6 STX11 STX1B STXBP1 SUMF1 SUMF2 SURF1 SVEP1 SYN1 SYNGR1 SYNGR2 SYNJ2 SYPL2 SYS1 SYT1 SYT8 TAB3 TACR3 TADA1 TAFA2 TAX1BP1 TBC1D1 TBC1D25 TBC1D30 TBL2 TCAF1 TCEAL7 TCHH TCHHL1 TCTA TECR TENM1 TENM2 TENT5B TEX261 TEX264 TFPI TFPI2 TGFB1 TGFB2 TGFBR3 THBS1 THEM5 THNSL1 THSD4 THSD7A TIGD2 TIMP1 TIMP3 TIPE1 TLCD1 TLCD2 TLCD5 TLL2 TLR5 TM9SF3 TMBIM6 TMC3 TMED3 TMED9 TMEM106B TMEM115 TMEM117 TMEM129 TMEM130 TMEM131L TMEM134 TMEM158 TMEM170B TMEM179B TMEM18 TMEM187 TMEM200A TMEM208 TMEM213 TMEM214 TMEM242 TMEM259 TMEM38B TMEM40 TMEM44 TMEM45B TMEM54 TMEM70 TMEM74B TMEM79 TMEM80 TMEM9B TMPRSS11E TMTC1 TMTC2 TMX4 TNFSF12 TNNC1 TNR TOGARAM2 TOM1 TOM1L2 TOR2A TP53TG5 TP63 TPP1 TRAPPC14 TRAPPC6A TREM1 TREML2 TRIM29 TRIM58 TRIM63 TRIOBP TRMT2B TRPV6 TSC22D1 TSKS TSPAN10 TSPAN12 TSPAN13 TSPAN8 TSPAN9 TSPYL4 TSTD1 TTC32 TTC39A TTLL11 TTPA TTR TTYH1 TUB TUBA4A TULP1 TUSC1 TUSC3 TXNDC11 TXNDC12 TXNRD1 TYRO3 TYSND1 UBALD2 UBE3B UBXN8 UGT1A7 ULK1 UNC13C UNC13D UPK1A UPK1B UQCC4 UQCRQ URGCP URM1 USF2 USP40 USP46 UTY UXT VAV3 VCAN VGLL3 VILL VIPR1 VIT VNN2 VPS16 VSIG10 VSIR VTCN1 VTN VWCE VWDE WDR13 WDR53 WDR64 WDR72 WFS1 WIPI1 WNT5B WNT7A WNT9B WWC1 XBP1 XK XKRX YIF1A YIPF3 ZBED6 ZBTB22 ZBTB7C ZC3H11B ZCWPW1 ZDHHC1 ZDHHC12 ZDHHC14 ZDHHC16 ZDHHC20 ZDHHC9 ZFY ZG16 ZHX2 ZNF117 ZNF140 ZNF208 ZNF414 ZNF488 ZNF506 ZNF518A ZNF570 ZNF608 ZNF609 ZNF614 ZNF626 ZNF676 ZNF711 ZNF76 ZNF783 ZNF891 ZP3 ZSCAN10 ZSCAN18
Column: pnas.2310502121.sd01.xlsx-COMMON_DEGs-Unnamed_1

Genes (354): A2M ABCG1 ADAM12 ADAMTS17 ADAR ADCY3 ADGRG2 ADRB1 AFAP1 AFAP1L2 AGPAT4 AJAP1 AKAP7 ALDH1A3 ALK ALX1 ANGPT4 ANKRD1 ANP32E AP1S3 APAF1 APOL1 APOL3 ARHGAP28 ARHGAP29 ARRDC2 ARRDC3 ASB2 ASXL3 ATP10A ATP11B ATP12A ATP8B4 ATXN1 BACH2 BARD1 BARX2 BCAS4 BCAT1 BCOR BDKRB2 BDNF BMP4 BNIP3 C10orf90 CALN1 CARD11 CCDC112 CCDC150 CCDC3 CCNG2 CDH4 CDK1 CDK5R2 CENPF CFL2 CHAF1B CHAT CHDH CHIC1 CIBAR1 CIT CLIC6 CLSTN2 CMPK2 CNTNAP2 CNTNAP4 COBL COL6A1 COL6A3 CORO2B CRACR2A CRYZ CXCL12 CYB5A CYLD CYP26A1 CYP2J2 DACT3 DCBLD2 DDIAS DEPDC1 DLG3 DLGAP2 DNAH8 DNER DOCK3 DUSP22 DYNC2H1 DYNC2I1 E2F7 E2F8 EBF2 ECE1 ECI2 ECT2 EEPD1 EGLN3 EML6 EPB41L2 EPM2A ERO1B ETS1 EZH2 FANCC FAR1 FAXC FGF12 FGFR1 FHIT FHL1 FIGNL2 FLNB FLT1 FMNL2 FOXA1 FOXC1 FOXI3 FOXO1 FOXP1 FRAS1 FREM1 FRYL GABRA3 GABRQ GALNT14 GAS1 GATA6 GBX2 GCA GIPC2 GLI3 GLUD2 GMPR GNG4 GNG7 GSAP GYG2 HIF3A HJURP HS3ST3A1 HS3ST3B1 IGSF1 IL1A IL20RA IL6 INAVA IRF2 IRF4 IRX2 IRX4 ISG20 ITGA2B ITPKA KBTBD8 KCNJ8 KCNN3 KCNV1 KDM7A KHDRBS3 KIAA1217 KIF18A KIF21B KIF26B KIF5C KLLN LAMA1 LAP3 LHFPL2 LHFPL6 LHX2 LINGO1 LMNB1 LMX1B LPP LRP1 LRRCC1 LY6L MAD2L1 MAP1B MAST3 MATR3 MCOLN2 MCTP2 MDFIC MEIS1 MELK MGMT MICB MIS18A MMEL1 MMS22L MN1 MNS1 MR1 MRGPRX1 MSN MSX1 MXRA5 MYO10 MYO1B NABP1 NEDD1 NEK6 NIBAN1 NIPA1 NKD1 NKD2 NMNAT2 NOCT NOSTRIN NPHP4 NR4A2 NR6A1 NRP1 NRP2 NSD2 NSUN7 NUAK1 NUDT12 NUF2 NUP62CL OASL OBI1 OBSCN OLAH OSBPL3 OTX1 PALLD PARD3B PARP11 PARP12 PARP14 PARP8 PAX9 PBX3 PCGF5 PCSK5 PDE5A PDLIM1 PDLIM3 PFKP PHACTR1 PITPNC1 PKDCC PLCXD3 PLEKHB1 POPDC1 PRAME PREX1 PRKACB PRKX PSIP1 PTCH1 PTK7 PTPN13 PTPRS PZP RASD1 RASGRP3 RASL11A RBM20 REEP2 RNF112 RNF43 RRM2B RSPO4 RTKN2 RTN4RL2 RTP4 RUMY3 S1PR1 SALL4 SATB1 SATB2 SCN5A SDK1 SDK2 SDR42E1 SERPINB9 SETBP1 SETD4 SGO1 SH3RF2 SIAH1 SIM2 SIX1 SIX4 SLC25A19 SLC28A3 SLC2A10 SLC4A7 SLCO4A1 SMAD9 SMARCA1 SMARCA2 SMOC2 SNX7 SORBS2 SOX14 SOX4 SOX8 SP8 SPATA31H1 SPON2 SPRED1 SPRY1 SQOR SSBP3 SSUH2 STARD3NL STIL STOX2 SYK SYN3 TET1 TLN2 TMCC3 TMEM178A TMEM178B TMTC4 TNFAIP2 TNIK TRERF1 TRPC1 USP13 VIPR2 VOPP1 WDR27 WDR76 WFDC2 WHRN WNT10A WNT11 WSCD1 WTIP YPEL2 ZC4H2 ZFP42 ZFR2 ZNF124 ZNF133 ZNF30 ZNF32 ZNF354C ZNF423 ZNF486 ZNF514 ZNF516 ZNF519 ZNF675 ZNF717 ZSCAN30 ZWINT
Column: pnas.2310502121.sd02.xlsx-GATA_TARGET_DEGS-Common_GATA_target_genes_that_are_UPREGULATED_in_both_GATA2-_KD_and_GATA3-KD_TSCs

Genes (345): ACAN ACO1 ACSS3 ACTR3B ADAMTS20 ADAMTS3 ADAMTS6 ADGRG6 ADGRL2 ADGRL3 ADGRV1 AGA AGPAT2 AK4 AKTIP ALCAM ALDH1A1 ALPP AMFR AMOT ANK2 ANO2 ANO3 ANTXR2 ANXA1 AP2A1 APOB ARAP3 AREG ARHGAP22 ARHGAP24 ARHGAP26 ARHGAP42 ARL4A ARSD ATP10D ATP2B1 ATP6AP2 ATP8A1 BANK1 BTG1 CACNA2D3 CADM2 CAMK2D CASP4 CBLB CBLN2 CCDC33 CCDC71L CCDC80 CCN2 CCNJ CD109 CD44 CD83 CDH5 CDNF CETN3 CGA CGB7 CHRM3 CHRM5 CLU COL17A1 COL1A2 COL3A1 COL5A1 COL5A2 CPD CPE CPS1 CRB2 CREB5 CRISPLD1 CRTC1 CSF3R CSMD1 CTSL CTSO CYP20A1 CYP2U1 CYSLTR2 DAB2 DACT1 DIO2 DKK2 DLGAP1 DMD DNAH7 DNAJC1 DPP10 DPP4 DRC11 DSEL DUSP10 DUSP6 EDN1 EFHB EFNA5 EGFR EMB ENTPD1 EPHA4 ETNK1 EVA1A EYA1 EZR FAAP20 FAM135A FAM13A FAM174A FBN1 FBN2 FEZ1 FGF14 FIGN FMN1 FSIP2 FUZ FZD7 GABBR2 GALNT18 GASK1B GATA2 GBE1 GDF6 GJA1 GOLIM4 GPC3 GPC5 GPR143 GPR157 GRAMD1C GRAMD2B GRAP2 GRB14 GRIP1 GULP1 H6PD HGSNAT HHAT HMGN3 HPCAL1 HPGD HPSE HSD17B4 HSD3B1 HSPA5 HSPB1 HSPB8 ID4 IDS IFNGR1 IFT27 IKZF2 IL1RAP IL20RB INPP4B ITFG1 JAZF1 KCNJ2 KCNS3 KICS2 KLF2 KLHL22 KLHL4 KYNU LAMA3 LAMB4 LBP LMBRD1 LMO7 LNPEP LNX1 LPIN1 LRRC37A3 LTBP2 MAB21L3 MAGEB2 MANF MAPK10 MARCKS MBNL1 MCFD2 MECOM MEGF9 MELTF MFSD1 MGAT4C MGAT5 MORC4 MOXD1 MTM1 MTNR1B MTSS1 MUC15 MUCL1 MYCN MYLIP MYLK MYO16 MYOCD NAA11 NAALADL2 NALCN NAP1L5 NAV3 NCAM2 NECTIN3 NEURL1B NFKBIZ NHLRC1 NKIRAS1 NLGN1 NMRK1 NPFFR2 NT5E NTN1 NTN4 OSTM1 OTOGL PAPPA PARM1 PCDH11X PCDH7 PCLO PCP4 PDGFC PDIA3 PDZD2 PEPD PGCKA1 PIK3C2G PLCB1 PLK2 PLSCR4 POGLUT3 PPIB PPIC PPP1R1C PPP3CA PRKCA PRKCE PRKCZ PSKH1 PTPRD PTPRZ1 RAI14 RALGAPA2 RAMP1 RAP1GAP RASAL2 RBBP6 RBMS1 RCN1 RETREG1 RGCC RHOBTB1 RIPK2 RND3 RTN4 RUNX2 SATL1 SDC1 SDCBP SDHAF4 SEMA5A SGMS2 SH3KBP1 SIL1 SLC12A8 SLC16A7 SLC22A11 SLC22A4 SLC22A5 SLC23A2 SLC24A2 SLC2A13 SLC38A11 SLC41A2 SLC44A1 SLC4A4 SLC5A11 SLC6A15 SLC7A1 SLC7A11 SLC8A1 SLCO4C1 SLITRK1 SMAD7 SMIM30 SNTB1 SNX29 SOCS2 SOD3 SORBS1 SOS2 SOX9 SPARC SPCS3 SPRY2 SPSB4 SPTLC3 SRXN1 ST3GAL1 ST3GAL6 ST8SIA4 SUMF1 SYPL2 SYT1 TAB3 TAFA2 TENM2 THBS1 THSD7A TIMP3 TMBIM6 TMC3 TMED3 TMEM117 TMEM130 TMEM131L TMEM18 TMEM200A TMEM214 TMEM242 TMEM38B TMEM45B TMTC1 TMTC2 TNFSF12 TNR TSPAN12 TUSC3 TXNRD1 UNC13C VAV3 VCAN VIT WNT7A WWC1 XK ZC3H11B ZDHHC14 ZHX2
Column: pnas.2310502121.sd02.xlsx-GATA_TARGET_DEGS-Common_GATA_target_genes_that_are_DOWNREGULATED_in_both_GATA2-_KD_and_GATA3-KD_TSCs

Genes (46): ABHD17C ANK1 ANK3 ARNT2 ARTN ATXN2 CAP2 COL4A5 CTPS2 DGKD DHRS3 EXOC6B EXPH5 FBXO25 FKBP5 FRMPD3 HSD3B2 IMMP2L KCNF1 KIF21A LONRF2 LRIG3 MCAM MICALL2 NAB1 NECAB1 NOTCH3 PDE2A PDGFRB PDK3 PLA2G4A PRLR PRSS23 PRTN3 PTGER3 SERP2 SESN3 SFMBT2 SLC36A4 SSBP2 TGFBR3 TREM1 TRIM7 TYRO3 USP28 VSIG1
Column: pnas.2310502121.sd03.xlsx-GATA_target_DEGs_in_PE-Only_GATA2_Target_DEGs_altered_in_in_PE

Genes (44): ADRA2A ALDOA ANKRD37 ARHGEF4 ATP2C2 CATSPERB CBS CORO6 CSPG4 CSRP2 ELMO1 ENG EPC1 FJX1 FSTL3 GAPDH GPR32 GRK5 HIC2 HTRA4 KIAA1549 KLF9 LEP LRRC20 MAP3K5 MEX3A MGAT3 MYH15 NEXN NOG P4HA1 PCF11 PDGFRA PLAC8 RAVER2 SAMHD1 SLC19A3 SULT2B1 TM9SF3 TRIM63 TSHZ1 TSPAN8 UBE2A USP46
Column: pnas.2310502121.sd03.xlsx-GATA_target_DEGs_in_PE-Only_GATA3_Target_DEGs_altered_in_in_PE

Paper: PMC10895349 (part 3 of 4)
